Gene lists read by software from the paper's tables and supplementary files (Rummagene). Names were converted to human gene symbols, whatever the organism studied; row order is not kept.

Genes (274): ABCC6 ABTB1 ACKR3 ACO2 ACP5 ADO AFAP1L2 AGO2 AHNAK ALCAM ALDH1A1 ALDH3B1 ALDOC ANGPT2 ANKRD33 AP1B1 APCDD1L APOC1 ARID4B ATP6V0C ATP6V1B1 ATP8B2 BRD3 BST2 C17orf58 C1QA C1QB C1QC C1QTNF9 C6 C7 CALB2 CAPG CARS1 CAST CAVIN1 CBR1 CBX6 CCL22 CCN1 CD151 CD163 CD52 CD74 CDCA7 CDKN1B CFI CHD1 CHI3L1 CIDEC CISH CLDN11 CLMN CNN3 CNST COL4A5 COL8A1 CPE CPNE8 CPVL CRYAB CRYBB2 CS CSN1S1 CTSA CXCL12 CXCL9 CYP4B1 DACH1 DAP DCSTAMP DECR1 DKK3 DMPK DMRT2 DMRT3 DMWD DNASE2B DOCK10 DPP7 DPYSL5 DSTYK DYNLL2 EDN1 EFNA1 ELAC2 ERGIC3 ETS1 FADS3 FAM13B FAM241A FASN FBP1 FCER1G FCGBP FEM1C FHIP2A FLNC FMO3 FNDC1 FOLR2 FOSB FPR3 FRMD3 G0S2 GALNT16 GAPDH GDE1 GPC1 GRN HACD1 HELZ HLA-DQA1 HOPX HOXA3 HOXA5 HOXA9 HOXB5 HSD11B1 HSPA1B HSPB7 IDH1 IDH2 IDO1 IFI30 IRF8 IRX2 ISM1 ITGAX ITGB5 ITPK1 KANSL1 KLC1 KLHL28 LAMB3 LAPTM5 LBH LEPR LGALS12 LGALS8 LIPA LRRC1 LRRC17 LY86 MAGED2 MAL2 MAP3K1 MAP3K7CL MATK MBNL3 ME3 MED8 MEF2C MEGF9 MLLT10 MOCOS MPZL2 MRAS MS4A6E MS4A7 MSL3 MTF2 MUC6 MYADM MYH11 MYH7 MYL2 MYOC MYOM1 NAP1L1 NBPF8 NCEH1 NCKAP1L NDNF NEU1 NFAT5 NFKBIA NIBAN1 NMB NNMT NPLOC4 NR5A2 NRGN OLFM2 PAK1 PAK2 PARM1 PCDH17 PCK1 PDCD10 PDE5A PDPN PEMT PER2 PGD PGM5 PHACTR2 PLA2G7 PLCB1 PLCD4 PLIN2 PLS3 PPP1R1A PPP6R2 PRMT2 PRRC2C PSMC1 PTGDS PXDC1 RAD21 RARRES1 RASSF4 RBP4 RBPMS RECK REEP6 RERGL RETSAT RFX7 RGS20 RNF19A RRAS2 RSPO3 RUNX1T1 SAA1 SAFB2 SENP7 SEPTIN5 SERPINE2 SERPINI1 SH3GLB1 SHTN1 SKIDA1 SLC6A8 SLCO3A1 SMARCA1 SMARCC2 SNTB2 SORBS2 SORL1 SPOCD1 SPP1 SRPRA STXBP6 SULF1 SYT7 TAOK1 TFRC TM4SF18 TM4SF19 TMEM154 TMEM178A TMEM200A TMEM47 TNMD TNRC6B TNS2 TOGARAM1 TREM2 TSHZ3 TUBB TUBB1 TUBB4B ULK1 VAC14 VCAN VEGFB VPS13C VSIG4 ZBTB20 ZDHHC11 ZNF385A ZNF385D ZNF462
Column: 41598_2020_66868_MOESM3_ESM.docx-1-SYMBOL
Caption: Supplementary Information3

Genes (51): ACP5 ALCAM APOC1 APOE C3 CAPG CCL22 CD163 CHI3L1 CILP CISH CLDN7 COL1A1 COL6A2 CYP27A1 DCSTAMP DHRS9 EMILIN2 ERGIC3 F13A1 FAM13A FBP1 FCER1G FCGBP FCMR GFPT2 GRN HP IFI30 ITGAX LAPTM5 LGMN LIPA MATK MMP9 MVP NNMT NPL NTM NUTF2 PCDH9 PLA2G7 PLTP RABGGTA RNH1 SLC43A3 SLIT2 SPP1 SREBF1 TM4SF19 TYROBP
Column: 41598_2020_66868_MOESM3_ESM.docx-2-SYMBOL
Caption: Supplementary Information3

Genes (67): ACTA1 AHNAK ALPL APCDD1L ATP8B2 BASP1 C1QTNF9 C1orf54 C7 CALB2 CD3D CD48 CD79A CFB CHI3L2 CHST15 CILP CKM COL1A1 CPXM1 CSN1S1 CTSG CXCL12 F10 FLNC FNDC1 FOLR3 FOS FOSB GALNT16 GLDN GNLY GRB14 GZMA HOPX HP HRC IGDCC4 IL7R IRX5 ISLR KLHL41 KLRB1 LILRB3 LTB MB MYBPC1 MYH7 MYL2 MYOC MYOZ1 NIBAN1 NPY5R PDPN PTGDS SEMA4D SLN SMOC2 SYN2 TCAP THBS4 TMEM100 TMEM154 TNMD TPSAB1 TSTD1 TWIST1
Column: 41598_2020_66868_MOESM3_ESM.docx-3-SYMBOL
Caption: Supplementary Information3

Genes (16): ACTA1 CHI3L2 CKM COL1A1 CSN1S1 FLNC FNDC1 FOLR3 FOS FOSB LTB MYH7 MYL2 MYOC THBS4 TWIST1
Column: 41598_2020_Article_66868.nxml--SYMBOL
Caption: the expression of 77 genes changed in response to exercise training (|LFC | ≥ 0.**5**)  Top 10 differentially expressed genes in abdominal SAT in response to exercise training based on log2 fold change > 0.58 (up and down-regulated)Up-regulated genes in aSAT after exercise trainingACTA1FOLR3MYL2CHI3L2MYH7COL1A1FLNCCKMLTBFNDC1Down-regulated genes in aSAT after exercise trainingFOSFOSBCSN1S1MYOCTWIST1LOC643911THBS4

Paper: PMC7314771
